Paper: PMC5337525
Gene lists read by software from the paper's tables and supplementary files (Rummagene). Names were converted to human gene symbols, whatever the organism studied; row order is not kept.

Column: Table_1.xlsx-Barr1PArtners-Unnamed_1
Caption: Click here for additional data file
Genes (277): ACACA, ACTA1, ADH6, ADRB1, AGAP2, AGTR1, AKT1, ALYREF, ANXA2, AP2A1, AP2B1, AP3D1, APH1A, APLP1, ARF6, ARHGAP21, ARHGAP32, ARHGEF11, ARPC5, ARR3, ARRB1, ARRB2, ARRDC1, ARRDC3, ARRDC4, ATP5F1B, ATR, AVPR2, AXIN1, BACH2, BAG1, BCLAF1, BID, BTK, CALD1, CALM1, CASP8, CASR, CAV1, CCKBR, CCR5, CD247, CDC42, CFL1, CHRM2, CHRM3, CKAP4, CLTA, CLTC, CNGA3, CPA1, CPNE8, CREB3L4, CRHR2, CSN2, CTTN, CUL3, CXCR2, CXCR4, CYTH2, DGKE, DGKG, DGKH, DGKZ, DHRS2, DKC1, DMD, DNAH3, DNM1, DPY30, DRD2, DRD4, DVL1, DVL2, EDNRA, EEF1A2, EIF3I, EIF4B, ENO1, F2R, F2RL3, FASN, FGR, FLNA, FSHR, G3BP1, GHSR, GJA1, GLP1R, GNAS, GNB1, GNMT, GPR161, GRK5, GRM1, GSN, H1-10, H1-2, H2AC11, H2AC21, H2AX, H2BC17, H3-3A, H4C1, HCK, HCRTR1, HCRTR2, HDGFL2, HDLBP, HGS, HIF1A, HNRNPA1, HNRNPA3, HNRNPH1, HNRNPK, HNRNPM, HNRNPU, HSP90AA1, HSPA1A, HSPA5, HSPA8, HSPA9, IGF1R, IGF2BP2, ILK, INA, ITCH, JAK1, JUN, KCTD3, KIF26A, KIF2C, KIF3A, KLHL12, KPNB1, KTN1, LHCGR, LIMA1, LIMK1, LRP1B, LRP4, MAP1B, MAP2K1, MAP2K3, MAP2K4, MAP3K1, MAP3K5, MAPK1, MAPK10, MAPK14, MAPK3, MAPK9, MDM2, MPRIP, MYH1, MYH9, MYL12B, MYL6, MYO1C, NDUFS1, NEDD4, NEK6, NFKB1, NFKBIA, NLRC4, NLRP12, NLRP3, NOLC1, NOP10, NOTCH1, NPM1, NSF, NUCLEOLIN, OPRD1, P4HB, PDE4D, PDXP, PFKFB3, PIK3C2A, PIK3CA, PIK3R2, PKM, PLA1A, POLR1A, POLR1C, POLR1E, POLR1G, POLR2E, POT1, PPIA, PPM1A, PPM1B, PRKN, PRMT5, PTAFR, PTCH2, PTEN, PTGDS, PTGER4, PTGES3, PTH1R, PTHLH, PTPN2, PTPN6, RAB11FIP5, RAB1A, RAF1, RALGDS, RANBP9, RAP2A, RBM10, RGS3, ROCK1, RPL15, RPL22, RPL3, RPL6, RPL7A, RPS2, RPS27A, RPS3A, RPS8, S100A9, SAG, SCYL2, SDC3, SF3B2, SLC9A1, SLC9A5, SNRPD1, SPIN1, SPTAN1, SRC, SREBF2, SRRM2, STAM, STAT3, STK38, STK38L, STUB1, STXBP5, SUMO1, TCOF1, THRAP3, TMOD3, TMPO, TP53, TPM4, TRAF2, TRAF6, TRHR, TRPV4, TTN, TUBA1C, TUBA4A, TUBB, TUBB2A, UBA52, UBB, UBC, USP24, USP33, VIM, WDR77, XRCC5, YBX1, YES1, YWHAB, YWHAE, YWHAG, YWHAH, YWHAQ, YWHAZ, YY1, ZBTB43, ZRANB2, ZYX

Column: Table_1.xlsx-Barr2Partners-Unnamed_1
Caption: Click here for additional data file
Genes (370): ACTB, ACTC1, ACTG2, ADGRB1, ADGRG1, ADRB1, ADRB2, AFDN, AGAP2, AGTR1, AKT1, AKT3, ALYREF, ANXA2, AP2A1, AP2A2, AP2B1, AP3B1, AP3B2, AP3D1, AR, ARF6, ARHGAP17, ARHGAP21, ARHGEF11, ARHGEF12, ARHGEF6, ARPC5L, ARR3, ARRB1, ARRB2, ARRDC1, ARRDC3, ARRDC4, AVPR2, BCLAF1, BOLA2B, BOP1, BSN, C1QBP, C5AR1, CALM1, CAMK2D, CAPN1, CAPZA1, CAPZA2, CASR, CAV1, CCKBR, CCT6A, CDC42, CDK13, CDK3, CDK4, CDK7, CENPF, CFL1, CHUK, CLIC1, CLNS1A, CLTA, CLTB, CLTC, COPRS, CPNE1, CRHR2, CSN2, CSNK1A1L, CSNK2A1, CSNK2A2, CTNNA1, CTNND1, CTPS1, CTTN, CUL3, CUL5, CXCR4, CYTH2, DBN1, DCD, DDX1, DDX27, DDX3X, DDX5, DGKE, DGKZ, DHX15, DKC1, DRD1, DRD3, DRD4, DUSP16, DVL2, DYNC1H1, EDNRA, EEF1A1, EEF1A2, EEF2, EFTUD2, EGLN1, EIF2AK4, EIF4B, ENG, EPB41L3, ERH, F2R, FASN, FBL, FFAR4, FGR, FLNA, FSHR, FZD4, G3BP2, GAPDH, GHSR, GLP1R, GPR161, GSK3A, GSK3B, GSN, H1-1, H1-10, H1-2, H2AC21, H2AX, H2BC17, HCK, HCRTR1, HCRTR2, HDAC2, HDGFL2, HGS, HIPK3, HNRNPA0, HNRNPA1, HNRNPA2B1, HNRNPC, HNRNPD, HNRNPF, HNRNPH1, HNRNPH2, HNRNPK, HNRNPM, HNRNPR, HNRNPU, HSP90AB1, HSPA1A, HSPA1L, HSPA5, HSPA6, HSPA8, HTATSF1, HTR2C, IGF1R, IGF2BP1, IKBKB, ILF3, ILK, ITCH, KCNAB1, KIF3A, KIR2DL1, KIR2DL3, KIR2DL4, KLHL12, KPNA3, KPNA4, KPNB1, LBR, LEO1, LIMA1, LIMK1, LRP11, MAP1B, MAP2K1, MAP2K4, MAP2K7, MAP3K1, MAP3K14, MAP3K5, MAP3K7, MAPK1, MAPK10, MAPK3, MAPK8, MAPK9, MCM3, MDM2, MED8, MOB1A, MRPL43, MRPL44, MYH10, MYH9, MYL6, MYO1C, MYOCD, NAA10, NAP1L1, NEDD4, NFKBIA, NHERF1, NKTR, NLRP1, NLRP3, NOLC1, NONO, NOP10, NOP56, NOS2, NOTCH1, NPM1, NSUN2, NUCLEOLIN, OPRD1, OXTR, P4HB, PABPC1, PABPC3, PABPC4, PAK5, PDE4D, PDXP, PES1, PFKFB3, PHKA2, PIK3C2A, PIK3CA, PIK3CB, PIP5K1A, PKM, POLR1A, POLR1B, POLR1C, POLR1F, POLR2E, PPIA, PPM1A, PPM1B, PPP1R12A, PPP2CA, PPP2R1A, PPP2R5C, PRKCB, PRKN, PRMT1, PRMT5, PRP4K, PSD, PTAFR, PTBP1, PTEN, PTGDS, PTGES3, PTPN6, RAB11FIP5, RAB5C, RAF1, RALGDS, RANGAP1, RAPGEF3, RBM10, RPA1, RPL11, RPL12, RPL14, RPL15, RPL18, RPL19, RPL21, RPL22, RPL26, RPL28, RPL3, RPL30, RPL31, RPL35, RPL35A, RPL36, RPL4, RPL6, RPL7, RPL7A, RPL7L1, RPLP0, RPLP1, RPLP2, RPN2, RPS13, RPS17, RPS19, RPS27A, RPS3, RPS3A, RPS4X, RPS6, RPS7, RPS8, RXFP1, S100A9, SAG, SCYL2, SDC3, SDHA, SENP1, SERBP1, SF3B1, SF3B2, SF3B3, SFPQ, SIRT1, SLC9A5, SMARCC2, SMO, SNRPD1, SNRPD2, SPIN1, SPIN3, SPTAN1, SPTBN1, SRC, SRPK2, SRRM2, STAT1, STC2, STK38, STUB1, SUMO1, TAB1, TCOF1, TGFBR3, THRAP3, TMOD3, TMPO, TRAF6, TRHR, TRIM28, TRIM9, TRPV4, TUBA1A, TUBA1C, TUBA4A, TUBA8, TUBB2A, TUBB3, TUBB4A, TUBB4B, UBA52, UBB, UBC, UBR5, USP20, USP33, VCP, VIM, VPS35, WDR26, WDR77, WEE1, XRCC5, XRCC6, YBX1, YBX3, YWHAB, YWHAE, YWHAG, YWHAH, YWHAQ, ZRANB2

Column: Table_3.xlsx-Table_S3-Table_S3_Gene_expression_levels_of_β-arrestins_and_their_partners_in_11_human_tissues_RNAseq
Caption: Click here for additional data file
Genes (81): AGAP2, AKT1, AKT3, AP2B1, AR, ARF6, ARHGAP21, ARRB1, ARRB2, ARRDC1, BAG1, BTK, CALM1, CAMK1G, CD247, CDC42, CLTC, CSNK2A1, CSNK2A2, CYTH2, DVL1, DVL2, FLNA, GNAS, GNB1, GNMT, HIPK3, ITCH, JUN, KIR2DL1, KIR2DL3, KIR2DL4, LIMK1, MAP2K1, MAP2K3, MAP2K4, MAP2K7, MAP3K5, MAPK1, MAPK10, MAPK8, MAPK9, MDM2, MED8, NEK6, NFKB1, NFKBIA, NHERF1, NOS2, NSF, PDE4D, PIK3CA, PIK3CB, PIK3R2, POT1, PPP2CB, PRKN, PTEN, PTGDS, RAF1, RALGDS, RAPGEF3, RPL15, SLC9A5, SMARCC2, SRC, STAM, STAT1, STC2, TP53, TRIM9, TUBA1A, TUBA1B, TUBA1C, TUBA3C, TUBA3D, TUBB3, TUBG1, UBC, USP33, ZBTB43
